Source: Rummagene, which extracts columns of genes from supplementary tables. Genes are given as human symbols even where the study used another organism, and not in the table's order.

Genes (6): ADA2, AOC3, CDC25C, EIF3A, KAT7, ZYX
Column: 42003_2022_3340_MOESM9_ESM.xlsx-c2_cp_COH_v3_0_symbols-COQ3
Caption: chips (Affymetrix). Microarray data analysis was performed using Partek® Genomics Suite® (Partek Inc. release **6**)  Supplementary Data 6

Genes (6): APOBR, CDC26, CER1, EIF3K, KAT7, SLC9A7
Column: 42003_2022_3340_MOESM9_ESM.xlsx-c2_cp_COH_v3_0_symbols-COX4NB
Caption: chips (Affymetrix). Microarray data analysis was performed using Partek® Genomics Suite® (Partek Inc. release **6**)  Supplementary Data 6

Genes (5): APOE, CDC27, CHAF1A, EIF3I, KAT6A
Column: 42003_2022_3340_MOESM9_ESM.xlsx-c2_cp_COH_v3_0_symbols-COX5B
Caption: chips (Affymetrix). Microarray data analysis was performed using Partek® Genomics Suite® (Partek Inc. release **6**)  Supplementary Data 6

Genes (6): APP, CDK11B, CHEK1, EIF3L, NANOG, STAU2
Column: 42003_2022_3340_MOESM9_ESM.xlsx-c2_cp_COH_v3_0_symbols-CRABP2
Caption: chips (Affymetrix). Microarray data analysis was performed using Partek® Genomics Suite® (Partek Inc. release **6**)  Supplementary Data 6

Genes (6): ARHGAP4, CDK11A, CHEK2, EIF4A1, MED21, NAA15
Column: 42003_2022_3340_MOESM9_ESM.xlsx-c2_cp_COH_v3_0_symbols-CSE1L
Caption: chips (Affymetrix). Microarray data analysis was performed using Partek® Genomics Suite® (Partek Inc. release **6**)  Supplementary Data 6

Genes (6): ARHGAP6, CDC34, CHST7, EIF4B, NFE2L3, TAF1
Column: 42003_2022_3340_MOESM9_ESM.xlsx-c2_cp_COH_v3_0_symbols-CSRP2
Caption: chips (Affymetrix). Microarray data analysis was performed using Partek® Genomics Suite® (Partek Inc. release **6**)  Supplementary Data 6

Genes (6): ARHGEF10, CDC45, CKMT1A, EIF4EBP1, NFYB, TAF4B
Column: 42003_2022_3340_MOESM9_ESM.xlsx-c2_cp_COH_v3_0_symbols-CTNNA1
Caption: chips (Affymetrix). Microarray data analysis was performed using Partek® Genomics Suite® (Partek Inc. release **6**)  Supplementary Data 6

Genes (6): ARHGEF5, CDC6, CLDN6, ELOVL6, NPM1, TBCE
Column: 42003_2022_3340_MOESM9_ESM.xlsx-c2_cp_COH_v3_0_symbols-CTSC
Caption: chips (Affymetrix). Microarray data analysis was performed using Partek® Genomics Suite® (Partek Inc. release **6**)  Supplementary Data 6

Genes (6): ARL3, CDC7, CNTNAP2, ENO1, NPM3, TIA1
Column: 42003_2022_3340_MOESM9_ESM.xlsx-c2_cp_COH_v3_0_symbols-CYCS
Caption: chips (Affymetrix). Microarray data analysis was performed using Partek® Genomics Suite® (Partek Inc. release **6**)  Supplementary Data 6

Genes (6): ARMCX2, CDCA5, COBL, ERCC6L, OIP5, TIAL1
Column: 42003_2022_3340_MOESM9_ESM.xlsx-c2_cp_COH_v3_0_symbols-DAP3
Caption: chips (Affymetrix). Microarray data analysis was performed using Partek® Genomics Suite® (Partek Inc. release **6**)  Supplementary Data 6

Genes (6): ARMCX4, CDCA8, COCH, ERP29, ORC2, TLL1
Column: 42003_2022_3340_MOESM9_ESM.xlsx-c2_cp_COH_v3_0_symbols-DARS2
Caption: chips (Affymetrix). Microarray data analysis was performed using Partek® Genomics Suite® (Partek Inc. release **6**)  Supplementary Data 6

Genes (6): ARPC1B, CDK10, CRABP1, ETFA, PARP1, TPM2
Column: 42003_2022_3340_MOESM9_ESM.xlsx-c2_cp_COH_v3_0_symbols-DBF4
Caption: chips (Affymetrix). Microarray data analysis was performed using Partek® Genomics Suite® (Partek Inc. release **6**)  Supplementary Data 6

Genes (6): ASAH2, CDK2, CRABP2, EXO1, PASK, TRAF2
Column: 42003_2022_3340_MOESM9_ESM.xlsx-c2_cp_COH_v3_0_symbols-DDX18
Caption: chips (Affymetrix). Microarray data analysis was performed using Partek® Genomics Suite® (Partek Inc. release **6**)  Supplementary Data 6

Genes (6): ASH1L, CDK2AP1, CRMP1, EXOSC7, JADE1, TTPA
Column: 42003_2022_3340_MOESM9_ESM.xlsx-c2_cp_COH_v3_0_symbols-DEK
Caption: chips (Affymetrix). Microarray data analysis was performed using Partek® Genomics Suite® (Partek Inc. release **6**)  Supplementary Data 6

Genes (5): ASTN1, CDK3, CSE1L, PNN, TIMCC
Column: 42003_2022_3340_MOESM9_ESM.xlsx-c2_cp_COH_v3_0_symbols-DHX9
Caption: chips (Affymetrix). Microarray data analysis was performed using Partek® Genomics Suite® (Partek Inc. release **6**)  Supplementary Data 6

Genes (5): ATF3, CDK4, CTSC, POLR3G, SINHCAF
Column: 42003_2022_3340_MOESM9_ESM.xlsx-c2_cp_COH_v3_0_symbols-DLAT
Caption: chips (Affymetrix). Microarray data analysis was performed using Partek® Genomics Suite® (Partek Inc. release **6**)  Supplementary Data 6

Genes (6): ATP2A2, CDK6, CXADR, FARSA, POU5F1, VDAC1
Column: 42003_2022_3340_MOESM9_ESM.xlsx-c2_cp_COH_v3_0_symbols-DLG7
Caption: chips (Affymetrix). Microarray data analysis was performed using Partek® Genomics Suite® (Partek Inc. release **6**)  Supplementary Data 6

Genes (5): B2M, CDKN1C, CYP26A1, FBL, PRDM14
Column: 42003_2022_3340_MOESM9_ESM.xlsx-c2_cp_COH_v3_0_symbols-DNMT1
Caption: chips (Affymetrix). Microarray data analysis was performed using Partek® Genomics Suite® (Partek Inc. release **6**)  Supplementary Data 6

Genes (5): BAG3, CDKN3, CYP2S1, FDPS, PRIM1
Column: 42003_2022_3340_MOESM9_ESM.xlsx-c2_cp_COH_v3_0_symbols-DPP3
Caption: chips (Affymetrix). Microarray data analysis was performed using Partek® Genomics Suite® (Partek Inc. release **6**)  Supplementary Data 6

Genes (5): BARX2, CDT1, DBNDD1, FGFR1, PRIM2
Column: 42003_2022_3340_MOESM9_ESM.xlsx-c2_cp_COH_v3_0_symbols-DTL
Caption: chips (Affymetrix). Microarray data analysis was performed using Partek® Genomics Suite® (Partek Inc. release **6**)  Supplementary Data 6

Genes (6): BASP1, CENPE, DSCC1, FH, PSIP1, XPO1
Column: 42003_2022_3340_MOESM9_ESM.xlsx-c2_cp_COH_v3_0_symbols-DTYMK
Caption: chips (Affymetrix). Microarray data analysis was performed using Partek® Genomics Suite® (Partek Inc. release **6**)  Supplementary Data 6

Genes (6): BDNF, CENPF, DCLK1, KAT6A, PTTG1, SRSF10
Column: 42003_2022_3340_MOESM9_ESM.xlsx-c2_cp_COH_v3_0_symbols-E2F3
Caption: chips (Affymetrix). Microarray data analysis was performed using Partek® Genomics Suite® (Partek Inc. release **6**)  Supplementary Data 6

Genes (6): ARAP1, BEX1, DDX18, G3BP1, OVOL2, RAD54B
Column: 42003_2022_3340_MOESM9_ESM.xlsx-c2_cp_COH_v3_0_symbols-EBNA1BP2
Caption: chips (Affymetrix). Microarray data analysis was performed using Partek® Genomics Suite® (Partek Inc. release **6**)  Supplementary Data 6

Genes (5): BGN, CETN1, DEK, GART, REST
Column: 42003_2022_3340_MOESM9_ESM.xlsx-c2_cp_COH_v3_0_symbols-EEF1E1
Caption: chips (Affymetrix). Microarray data analysis was performed using Partek® Genomics Suite® (Partek Inc. release **6**)  Supplementary Data 6

Genes (5): BHLHE40, CETN2, DHFR, GEMIN6, RUVBL1
Column: 42003_2022_3340_MOESM9_ESM.xlsx-c2_cp_COH_v3_0_symbols-EEF2
Caption: chips (Affymetrix). Microarray data analysis was performed using Partek® Genomics Suite® (Partek Inc. release **6**)  Supplementary Data 6

Genes (5): CETN3, DIAPH2, GJA1, NACC2, SALL1
Column: 42003_2022_3340_MOESM9_ESM.xlsx-c2_cp_COH_v3_0_symbols-EIF2S2
Caption: chips (Affymetrix). Microarray data analysis was performed using Partek® Genomics Suite® (Partek Inc. release **6**)  Supplementary Data 6

Genes (5): BTG2, CHAF1A, DIDO1, GLDC, SALL2
Column: 42003_2022_3340_MOESM9_ESM.xlsx-c2_cp_COH_v3_0_symbols-EIF2S3
Caption: chips (Affymetrix). Microarray data analysis was performed using Partek® Genomics Suite® (Partek Inc. release **6**)  Supplementary Data 6

Genes (5): BTG3, CHAF1B, DLG3, GLO1, SALL4
Column: 42003_2022_3340_MOESM9_ESM.xlsx-c2_cp_COH_v3_0_symbols-EIF3S10
Caption: chips (Affymetrix). Microarray data analysis was performed using Partek® Genomics Suite® (Partek Inc. release **6**)  Supplementary Data 6

Genes (5): C1QTNF12, CHEK1, DLGAP5, GMNN, SIRT1
Column: 42003_2022_3340_MOESM9_ESM.xlsx-c2_cp_COH_v3_0_symbols-EIF3S12
Caption: chips (Affymetrix). Microarray data analysis was performed using Partek® Genomics Suite® (Partek Inc. release **6**)  Supplementary Data 6

Genes (5): C1R, CHFR, DMKN, GNA14, SKIL
Column: 42003_2022_3340_MOESM9_ESM.xlsx-c2_cp_COH_v3_0_symbols-EIF3S2
Caption: chips (Affymetrix). Microarray data analysis was performed using Partek® Genomics Suite® (Partek Inc. release **6**)  Supplementary Data 6

Genes (5): CACNA2D1, CHMP1A, DNA2, GNL3, SMARCAD1
Column: 42003_2022_3340_MOESM9_ESM.xlsx-c2_cp_COH_v3_0_symbols-EIF3S6IP
Caption: chips (Affymetrix). Microarray data analysis was performed using Partek® Genomics Suite® (Partek Inc. release **6**)  Supplementary Data 6

Genes (5): CACNA2D2, CIT, DNAJB6, GNPDA1, SOX2
Column: 42003_2022_3340_MOESM9_ESM.xlsx-c2_cp_COH_v3_0_symbols-EIF4A1
Caption: chips (Affymetrix). Microarray data analysis was performed using Partek® Genomics Suite® (Partek Inc. release **6**)  Supplementary Data 6

Genes (5): CADM1, CLASP1, DNMT3A, HADH, SRA1
Column: 42003_2022_3340_MOESM9_ESM.xlsx-c2_cp_COH_v3_0_symbols-EIF4B
Caption: chips (Affymetrix). Microarray data analysis was performed using Partek® Genomics Suite® (Partek Inc. release **6**)  Supplementary Data 6

Genes (5): CALD1, CLASP2, DNMT3B, HAT1, SSB
Column: 42003_2022_3340_MOESM9_ESM.xlsx-c2_cp_COH_v3_0_symbols-EIF4EBP1
Caption: chips (Affymetrix). Microarray data analysis was performed using Partek® Genomics Suite® (Partek Inc. release **6**)  Supplementary Data 6

Genes (5): CAMK2B, CLIP1, DPPA4, HDAC1, STAT3
Column: 42003_2022_3340_MOESM9_ESM.xlsx-c2_cp_COH_v3_0_symbols-ELOVL6
Caption: chips (Affymetrix). Microarray data analysis was performed using Partek® Genomics Suite® (Partek Inc. release **6**)  Supplementary Data 6

Genes (5): CAND2, CNTROB, DSG2, JPT1, TAF12
Column: 42003_2022_3340_MOESM9_ESM.xlsx-c2_cp_COH_v3_0_symbols-ENO1
Caption: chips (Affymetrix). Microarray data analysis was performed using Partek® Genomics Suite® (Partek Inc. release **6**)  Supplementary Data 6

Genes (5): CAPN2, CORO1A, ECT2, HNRNPA1, TAL1
Column: 42003_2022_3340_MOESM9_ESM.xlsx-c2_cp_COH_v3_0_symbols-ERCC6L
Caption: chips (Affymetrix). Microarray data analysis was performed using Partek® Genomics Suite® (Partek Inc. release **6**)  Supplementary Data 6

Genes (5): CAPRIN2, CCP110, EGLN3, HNRNPAB, TALDO1
Column: 42003_2022_3340_MOESM9_ESM.xlsx-c2_cp_COH_v3_0_symbols-ERP29
Caption: chips (Affymetrix). Microarray data analysis was performed using Partek® Genomics Suite® (Partek Inc. release **6**)  Supplementary Data 6

Genes (5): CASP12, CRYAA, ELOVL6, HNRNPK, TBL1XR1
Column: 42003_2022_3340_MOESM9_ESM.xlsx-c2_cp_COH_v3_0_symbols-ETFA
Caption: chips (Affymetrix). Microarray data analysis was performed using Partek® Genomics Suite® (Partek Inc. release **6**)  Supplementary Data 6

Genes (5): CASP4, CUL1, EPB41L4B, HNRNPL, TCF20
Column: 42003_2022_3340_MOESM9_ESM.xlsx-c2_cp_COH_v3_0_symbols-EXO1
Caption: chips (Affymetrix). Microarray data analysis was performed using Partek® Genomics Suite® (Partek Inc. release **6**)  Supplementary Data 6

Genes (5): CASQ2, CUL2, EPHA1, HSPA14, TCF7L1
Column: 42003_2022_3340_MOESM9_ESM.xlsx-c2_cp_COH_v3_0_symbols-EXOSC7
Caption: chips (Affymetrix). Microarray data analysis was performed using Partek® Genomics Suite® (Partek Inc. release **6**)  Supplementary Data 6

Genes (5): CAV1, CUL3, EPRS1, HSPA9, TEAD4
Column: 42003_2022_3340_MOESM9_ESM.xlsx-c2_cp_COH_v3_0_symbols-FAM136A
Caption: chips (Affymetrix). Microarray data analysis was performed using Partek® Genomics Suite® (Partek Inc. release **6**)  Supplementary Data 6

Genes (5): CBR3, CUL5, ERCC6L, IARS1, TFAM
Column: 42003_2022_3340_MOESM9_ESM.xlsx-c2_cp_COH_v3_0_symbols-FARSA
Caption: chips (Affymetrix). Microarray data analysis was performed using Partek® Genomics Suite® (Partek Inc. release **6**)  Supplementary Data 6

Genes (5): CBX4, CUL7, ESF1, IPO9, TLE3
Column: 42003_2022_3340_MOESM9_ESM.xlsx-c2_cp_COH_v3_0_symbols-FBL
Caption: chips (Affymetrix). Microarray data analysis was performed using Partek® Genomics Suite® (Partek Inc. release **6**)  Supplementary Data 6

Genes (5): CCL11, DBF4, EIF6, ETV1, TMPO
Column: 42003_2022_3340_MOESM9_ESM.xlsx-c2_cp_COH_v3_0_symbols-FDPS
Caption: chips (Affymetrix). Microarray data analysis was performed using Partek® Genomics Suite® (Partek Inc. release **6**)  Supplementary Data 6

Genes (5): CCL27, DCLRE1A, ETV4, KIF20A, TOP2A
Column: 42003_2022_3340_MOESM9_ESM.xlsx-c2_cp_COH_v3_0_symbols-FGFR1
Caption: chips (Affymetrix). Microarray data analysis was performed using Partek® Genomics Suite® (Partek Inc. release **6**)  Supplementary Data 6

Genes (5): CCL3, DCTN1, EXOSC5, KIF4A, TRIM22
Column: 42003_2022_3340_MOESM9_ESM.xlsx-c2_cp_COH_v3_0_symbols-FH
Caption: chips (Affymetrix). Microarray data analysis was performed using Partek® Genomics Suite® (Partek Inc. release **6**)  Supplementary Data 6

Genes (5): CCL5, DCTN2, EXOSC9, KPNA6, TRIM24
Column: 42003_2022_3340_MOESM9_ESM.xlsx-c2_cp_COH_v3_0_symbols-FUSIP1
Caption: chips (Affymetrix). Microarray data analysis was performed using Partek® Genomics Suite® (Partek Inc. release **6**)  Supplementary Data 6

Genes (5): CCL7, DCTN3, FABP5, KRAS, TSC22D1
Column: 42003_2022_3340_MOESM9_ESM.xlsx-c2_cp_COH_v3_0_symbols-G3BP1
Caption: chips (Affymetrix). Microarray data analysis was performed using Partek® Genomics Suite® (Partek Inc. release **6**)  Supplementary Data 6

Genes (5): ABHD17B, CCND1, DDX11, LMNB1, TMX1
Column: 42003_2022_3340_MOESM9_ESM.xlsx-c2_cp_COH_v3_0_symbols-GARS
Caption: chips (Affymetrix). Microarray data analysis was performed using Partek® Genomics Suite® (Partek Inc. release **6**)  Supplementary Data 6

Genes (5): CD200, DLGAP5, LSM2, SINHCAF, WDHD1
Column: 42003_2022_3340_MOESM9_ESM.xlsx-c2_cp_COH_v3_0_symbols-GEMIN6
Caption: chips (Affymetrix). Microarray data analysis was performed using Partek® Genomics Suite® (Partek Inc. release **6**)  Supplementary Data 6

Genes (5): CD244, DNAJA2, FANCL, LSM5, ZFP36L1
Column: 42003_2022_3340_MOESM9_ESM.xlsx-c2_cp_COH_v3_0_symbols-GLDC
Caption: chips (Affymetrix). Microarray data analysis was performed using Partek® Genomics Suite® (Partek Inc. release **6**)  Supplementary Data 6

Genes (5): CD27, DNM2, FEN1, LYPLA1, ZIC1
Column: 42003_2022_3340_MOESM9_ESM.xlsx-c2_cp_COH_v3_0_symbols-GLO1
Caption: chips (Affymetrix). Microarray data analysis was performed using Partek® Genomics Suite® (Partek Inc. release **6**)  Supplementary Data 6

Genes (5): CD34, DNTT, FGF13, MAPK13, ZIC3
Column: 42003_2022_3340_MOESM9_ESM.xlsx-c2_cp_COH_v3_0_symbols-GMNN
Caption: chips (Affymetrix). Microarray data analysis was performed using Partek® Genomics Suite® (Partek Inc. release **6**)  Supplementary Data 6

Genes (5): CD40, DSN1, FGF2, MID1IP1, ZNF195
Column: 42003_2022_3340_MOESM9_ESM.xlsx-c2_cp_COH_v3_0_symbols-GNA14
Caption: chips (Affymetrix). Microarray data analysis was performed using Partek® Genomics Suite® (Partek Inc. release **6**)  Supplementary Data 6

Genes (5): CDH2, DYNC1H1, FOXD3, MRPL12, ZNF589
Column: 42003_2022_3340_MOESM9_ESM.xlsx-c2_cp_COH_v3_0_symbols-GSPT2
Caption: chips (Affymetrix). Microarray data analysis was performed using Partek® Genomics Suite® (Partek Inc. release **6**)  Supplementary Data 6

Genes (5): CDKN1A, E2F1, FOXO1, MRPL13, ZNF770
Column: 42003_2022_3340_MOESM9_ESM.xlsx-c2_cp_COH_v3_0_symbols-GTSE1
Caption: chips (Affymetrix). Microarray data analysis was performed using Partek® Genomics Suite® (Partek Inc. release **6**)  Supplementary Data 6

Paper: PMC9051098 (part 2 of 2)
